Paper: PMC11176499
Gene lists read by software from the paper's tables and supplementary files (Rummagene). Names were converted to human gene symbols, whatever the organism studied; row order is not kept.

Column: fmicb-15-1410501.nxml-Table_1-Sample_ID; fmicb-15-1410501.nxml-Table_2-Sample_ID; fmicb-15-1410501.nxml-Table_4-Sample_ID
Genes (7): BAG6, C6orf47, CLIC1, GPANK1, PRB3, PSMD1, RPS5
